Paper: PMC9903334
Gene lists read by software from the paper's tables and supplementary files (Rummagene). Names were converted to human gene symbols, whatever the organism studied; row order is not kept.

Column: NIHMS1858961-supplement-Supplementary_Table_1-3.xlsx-Sup_Table_3-Gene
Caption: (i.e. altitude) in the entire cohort (β = 0.17, p-value = 8.60E-04) (Fig. 3, **Sup. Table 1**)
Genes (33): ABTB3 AGAP2 ASB15 DPP6 EEIG1 EMILIN1 EPHA2 FBXL18 HOXB3 IFITM1 IL32 IRS2 IRX1 IRX2 KLHDC7A LCE3C LRATD2 MAML2 MEX3A MTCL3 PEBP4 PRMT1 PRRT1 SARDH SNAP23 STRA6 TM4SF19 VMP1 WFIKKN2 ZBTB16 ZNF292 ZNF385A ZNF710
